Paper: PMC12308250
Source: Rummagene, which extracts columns of genes from supplementary tables. Genes are given as human symbols even where the study used another organism, and not in the table's order.

Column: OncolRes-33-65739-s001.docx-1-Gene_Symbol
Genes (7): ACTB, CDK1, HIF1A, MKI67, PIK3CA, VPS37A, YES1
